Source: Rummagene, which extracts columns of genes from supplementary tables. Genes are given as human symbols even where the study used another organism, and not in the table's order.

Genes (5): NOX4, ACTA2, GAPDH, TSPAN2, FZD8
Column: 1755-1536-6-12.nxml--Gene
Caption: of Maxima™ SYBR Green/ROX qPCR Master Mix (Thermo Fisher Scientific, Waltham, MA, USA) and 0.**3**  Primer sequences of selected fibrogenic genesGAPDHReverse primer: 5'- GTGGCAGTGATGGCATGGAC -3'ACTA2Reverse primer: 5'- GAAGGAATAGCCACGCTCAG-3'FZD8Reverse primer: 5'- AAGCGCTCCATGTCGATAAG-3'NOX4Reverse primer: 5'- GTTCGGCACATGGGTAAA-3'TSPAN2

Paper: PMC3702516
